Paper: PMC13558897
Source: Rummagene, which extracts columns of genes from supplementary tables. Genes are given as human symbols even where the study used another organism, and not in the table's order.

Column: ADVS-9999-e77671-s001.docx-1-Antibody; ADVS-13-e77671-s001.docx-1-Antibody
Genes (6): MMP13 PHOSPHO1 SOX9 ALPL SPP1 ENPP1
